Source: Rummagene, which extracts columns of genes from supplementary tables. Genes are given as human symbols even where the study used another organism, and not in the table's order.

Genes (9): BCR, BDNF, COMT, GDNF, GPM6A, GRM7, RCOR1, TNFRSF1A, WDPCP
Column: 10162_2024_Article_925.nxml-Table_2-Genes

Paper: PMC10907330
